Paper: PMC7310525
Gene lists read by software from the paper's tables and supplementary files (Rummagene). Names were converted to human gene symbols, whatever the organism studied; row order is not kept.

Column: 12866_2020_Article_1856.nxml--Strains
Caption: CTL2 had 100% similarity compared to the fimH gene of E. coli K12 (Table **5**)  Substitutions of amino acid residues in the AIEC strainsLeader Lectin domain Pilin domain peptide6K12LF82CTL1CTL2CTL4DC1DC2DC3DC4DC5DC6
Genes (7): AWAT2, DGAT2L6, ENY2, OSTC, SLC44A1, SLC44A2, SLC44A4
